Gene lists read by software from the paper's tables and supplementary files (Rummagene). Names were converted to human gene symbols, whatever the organism studied; row order is not kept.

Genes (11): ACHE ADRB2 AKT1 CHRNA7 CYP3A4 ESR1 GABRA2 HTR2A MAOA NOS3 SLC6A4
Column: CMC-32-13-2640.nxml-Table_1-SAMPLE

Genes (19): ACHE ADRB2 AKT1 CHRM1 CHRNA7 CYP3A4 DRD1 ESR1 GABRA2 HTR2A IL6 MAOA MAOB NOS3 PPARG SLC6A3 SLC6A4 TNF TP53
Column: CMC-32-13-2640.nxml-Table_4-Target_Name

Genes (24): ABCC8 ACHE ADRA1B ADRA1D ADRB2 BCL2 CHRM1 CHRNA7 ESR1 ESR2 F2 GSK3B HSP90AA1 HTR3A KCNMA1 KDR NOS2 NOS3 NR3C2 OPRM1 PPARG PTGS1 SOD1 TP53
Column: CMC-32-13-2640_SD1.pdf-0-Gene_Symbol

Genes (34): ADRA1A ADRA2A ADRB1 AHR AKT1 CAMK2B CHRNA2 CYP19A1 CYP1A1 CYP1A2 CYP3A4 DRD1 F3 GABRA1 GABRA2 GABRA3 GABRA5 GABRA6 HTR2A IL6 MAOA MAOB MAP2 NR1I2 PARP1 PON1 PPARD SLC6A2 SLC6A3 SLC6A4 TLR2 TNF UGT1A1 VCAM1
Column: CMC-32-13-2640_SD1.pdf-1-BACE1

Paper: PMC12307960
